Paper: PMC11645276
Source: Rummagene, which extracts columns of genes from supplementary tables. Genes are given as human symbols even where the study used another organism, and not in the table's order.

Column: 41591_2024_3283_MOESM1_ESM.pdf-2-CXCL9
Genes (36): ACAT2, ACLY, ALDOC, ANKRD18A, ANKRD18B, ARHGAP10, CCL20, CCND1, CXCL10, DCPS, DDB2, DHCR7, ERG28, FABP5, FDFT1, ITGBL1, KDELR3, KDM5D, LSS, LUM, PODN, PRKAA2, PTGDS, PYGB, RETREG1, RPS27L, SC5D, SNX10, STMN2, TIMP1, TNNC1, TYMS, USP9Y, VCAN, ZFP36, ZMAT3

Column: 41591_2024_3283_MOESM1_ESM.pdf-3-AKR1B15
Genes (36): ABCC4, ACSS3, ALDH3A1, CDKN1A, CES1, CKS2, EBP, EEF1A2, EXT1, FASN, GAS6, IDH2, IDO2, KRT6A, KRT6C, KRT75, KRT79, LAPTM4B, MAP4, NPM2, ODC1, PCCB, PEPD, PHPT1, PINK1, PRDX5, RGCC, RPS4Y1, RRM2B, SPATA18, SREBF2, SULT1C2, TNFAIP3, TP53I3, USP22, VAMP5

Column: 41591_2024_3283_MOESM1_ESM.pdf-4-PDP2
Genes (36): ACP5, AKR1C3, ALPL, ANKRD29, ANTXR1, ARPC5L, ATP9A, CAP2, CAPN2, CPEB4, CPT1B, CSTB, DCBLD2, DPYSL2, FDXR, GUCA2B, HNRNPA1, MMP14, MYL12B, NAP1L1, NEK8, NOS2, NPC1L1, P2RX5, PADI1, PCOLCE, PIEZO1, PLXNA4, SHISA4, SRPX2, STOM, TMEM92, TNFRSF10A, TRIM35, TXNRD1, ZNF329

Column: 41591_2024_3283_MOESM1_ESM.pdf-5-MSN
Genes (39): ABLIM1, ALDH1L1, ASPN, C1orf198, CASTOR2, CCR1, CEP89, CETN2, CNPPD1, DLAT, EHD4, EPHA3, ETFA, FABP4, GNL2, HNRNPH3, HOMER2, HSD11B1, IKBKE, JUND, KLF3, MET, NLRP9, PLK2, PPA1, PRKAG1, PRXL2A, PTPN11, RBM24, RGMA, RSU1, SKAP2, SKP2, SUSD2, TANGO6, TNFRSF10D, TNIP1, TWSG1, WDPCP

Column: 41591_2024_3283_MOESM1_ESM.pdf-6-FNDC3A
Genes (35): APOM, C4B, C8B, CPVL, ESPN, FBXW11, GALK1, GPBP1L1, HAAO, HLA-E, KDM6A, LRP6, MARCHF1, MPC2, MT3, MTFP1, NCAM2, NHSL1, NR1I3, PAFAH2, PCDH12, PER2, RSBN1L, RXYLT1, SARDH, SCCPDH, SIPA1L2, SLC27A2, SNTB1, SORD, SPICE1, SPINK4, TESK2, XRCC5, ZKSCAN1

Column: 41591_2024_3283_MOESM1_ESM.pdf-7-ARRDC3
Genes (39): ACADSB, ADAMTSL3, AGMO, AGXT, AGXT2, ANG, ASPNAT, AZGP1, C6, C8A, CPN1, DBX1, EFNA1, ESR1, FBXO32, FCN2, FGB, GDF5, GRTP1, HAO2, IDNK, MACO1, MPV17L, MT1E, NAAA, PAIP2B, PGLYRP2, PNPLA4, RBP5, RELN, SDC2, SLC22A3, SLC9A9, SPP2, STX3, TMEM132C, TUBE1, ZBTB32, ZNF16

Column: 41591_2024_3283_MOESM1_ESM.pdf-8-ABCG5
Genes (33): AADAT, ACOX2, ALAS1, BPIFB1, C3orf85, CD163L1, CD4, CD82, CFAP298, DPYD, FGF2, FRMD4B, GCH1, KCNE3, LIN28B, MAP2K1, MAPKAPK3, MBNL3, MS4A14, MTARC2, MYO9A, NID2, NTN4, PCNT, PLCB1, PON1, PRRG4, PTPRD, SGO2, SIRT5, SLC6A13, TEF, WNK3

Column: 41591_2024_3283_MOESM1_ESM.pdf-9-ENPEP
Genes (36): A1CF, APOF, ARSD, CETP, CFHR5, CLEC4M, CLPTM1L, COLEC10, CPA3, CXADR, CYP2C8, DNAJC12, DOK6, GGH, GNMT, GPR82, MAP4K4, MT1A, MT1F, MT1H, NRN1, NT5E, OAT, PLN, PPP1R1A, RAI14, SGCE, SH3BP5L, SLCO4C1, TFPI2, TMED6, TMTC1, UGT2A2, VIL1, ZFP1, ZG16

Column: 41591_2024_3283_MOESM1_ESM.pdf-24-Unnamed_0
Genes (30): A1CF, AADAT, AASS, ABCC4, ABCG5, ABLIM1, ACADSB, ACAT2, ACLY, ACOX2, ACP5, ACSS3, ADAMTSL3, AGMO, AGXT, AGXT2, AKR1B10, AKR1B15, AKR1C3, ALAS1, ALDH1L1, ALDH3A1, ALDOC, ALPL, ANG, ANKRD18A, ANKRD18B, ANKRD29, ANKS1B, ANKUB1
